Gene lists read by software from the paper's tables and supplementary files (Rummagene). Names were converted to human gene symbols, whatever the organism studied; row order is not kept.

Genes (1717): A1BG, A2M, AADAC, ABAT, ABCA1, ABCA2, ABCB1, ABCC3, ABCD3, ABHD11, ABHD2, ABI2, ABLIM1, ACADSB, ACADVL, ACAT1, ACP1, ACP5, ACSL1, ACSL5, ACSM2A, ACSM5, ACSS1, ACTG1, ACTN1, ACTN4, ACTR2, ADAM9, ADAMTS4, ADCY9, ADGRE5, ADGRF5, ADGRL4, ADH1A, ADH1B, ADH4, ADH6, ADI1, ADM, ADRA2A, AFDN, AFM, AGT, AGXT, AHI1, AHNAK, AHSG, AIF1, AJUBA, AKAP12, AKAP13, AKAP7, AKAP9, AKNA, AKR1C1, AKR1C2, AKR1C3, AKR1C4, AKR1D1, ALAS1, ALB, ALCAM, ALDH2, ALDH3A2, ALDH3B1, ALDH6A1, ALDOB, ALKAL2, ALOX5AP, AMD1, AMOTL2, ANG, ANGPTL1, ANGPTL3, ANGPTL4, ANK3, ANKRD1, ANKRD12, ANKRD33B, ANKRD44, ANKRD9, ANPEP, ANXA1, ANXA11, ANXA13, ANXA2, ANXA3, ANXA4, ANXA5, ANXA6, ANXA8, AOAH, AOPEP, AOX1, APBB1IP, APCDD1, APEX1, APLP2, APOA1, APOA2, APOA5, APOB, APOC1, APOC3, APOC4, APOE, APOF, APOH, APOL1, APOLD1, APOM, APP, AQP1, AQP3, AQP9, AREG, ARF4, ARG1, ARHGAP12, ARHGAP24, ARHGAP25, ARHGAP30, ARHGAP4, ARHGAP45, ARHGAP5, ARHGAP9, ARHGDIB, ARHGEF10L, ARHGEF12, ARHGEF18, ARHGEF3, ARHGEF40, ARL6IP1, ARPC1B, ARPC2, ARPC5, ARPP19, ARRB2, ARRDC2, ARRDC3, ARSD, ARSL, ART4, ASAP1, ASGR1, ASS1, ATF3, ATF4, ATF5, ATM, ATN1, ATP13A3, ATP1A1, ATP1B1, ATP1B3, ATP2B4, ATP5F1A, ATP5F1B, ATP5F1C, ATP5F1D, ATP5F1E, ATP5MC2, ATP5MC3, ATP6AP2, ATP9A, ATXN10, ATXN7L3B, AZGP1, B2M, B4GALT5, BAAT, BACE2, BAIAP2L1, BAMBI, BARD1, BAZ1A, BBX, BCAR1, BCHE, BCL11B, BCL2L1, BCL7A, BCO2, BEX1, BEX2, BEX3, BEX4, BHLHE40, BHLHE41, BHMT, BHMT2, BICC1, BICDL2, BIN2, BIRC3, BKGD, BMP2, BRI3, BST2, BTG1, BTN3A1, BTNL9, C11orf96, C12orf75, C1QA, C1QB, C1QC, C1R, C1S, C1orf162, C1orf198, C2, C2orf68, C3, C4BPA, C5AR1, C5AR2, C6, C6orf132, C7, C8A, C8B, C9, CA2, CA9, CACUL1, CADM1, CALD1, CALM1, CALM2, CAMK2D, CAMK2N1, CANX, CAPN1, CAPN2, CAPNS1, CAPZA1, CAPZB, CARD8, CARHSP1, CAST, CASZ1, CAT, CAV1, CAV2, CAVIN2, CBLB, CBX4, CBX5, CBX6, CCDC141, CCDC144A, CCDC198, CCDC50, CCDC69, CCDC88A, CCDC9B, CCL2, CCL20, CCL28, CCL3L3, CCL4, CCL4L2, CCL5, CCN1, CCN2, CCNB1IP1, CCND1, CCNL1, CCT2, CCT6A, CD14, CD151, CD163, CD2, CD24, CD247, CD36, CD37, CD3D, CD3E, CD3G, CD4, CD44, CD46, CD47, CD48, CD52, CD53, CD59, CD6, CD63, CD69, CD7, CD84, CD8A, CD8B, CD93, CD96, CDC42BPA, CDC42EP1, CDC42EP3, CDC42EP4, CDC42SE2, CDC50B, CDH1, CDH2, CDH5, CDH6, CDIPT, CDK6, CDKN1A, CDKN1C, CDO1, CEBPD, CELF2, CEMIP2, CEP57, CEP70, CES1, CES2, CETN2, CFAP36, CFB, CFH, CFHR1, CFHR3, CFL1, CFLAR, CFTR, CGN, CHCHD10, CHCHD2, CHD4, CHDH, CHMP2A, CHMP3, CHMP4C, CHP1, CHST11, CHST12, CHST4, CHST9, CIRBP, CITED2, CITED4, CKAP4, CKB, CLCF1, CLCN3, CLDN1, CLDN10, CLDN3, CLDN4, CLDN7, CLDN9, CLEC14A, CLEC1B, CLEC2B, CLEC4G, CLEC4M, CLIC6, CLINT1, CLMN, CLTA, CLU, CMC1, CNDP2, CNOT12, CNOT6L, COBL, COL18A1, COL27A1, COPS7A, CORO1A, COTL1, COX4I1, COX5A, COX5B, COX6A1, COX6B1, COX7B, COX7C, COX8A, COXFA4, CP, CPB2, CPD, CPE, CPM, CPN2, CPS1, CREB5, CREM, CRHBP, CRIM1, CRIP2, CRK, CRYAB, CRYZ, CSF1R, CSPP1, CSRNP1, CST3, CST7, CTBP2, CTDSPL, CTNNA1, CTNND1, CTNND2, CTSH, CTSL, CTSS, CTSW, CX3CL1, CXADR, CXCL16, CXCL6, CXCL8, CXCR4, CXCR6, CYB561, CYB5A, CYB5R3, CYBB, CYC1, CYFIP2, CYP1A2, CYP2A13, CYP2B6, CYP2C19, CYP2C8, CYP2C9, CYP2E1, CYP3A4, CYP3A5, CYP3A7-CYP3A51P, CYP4A11, CYP4F3, CYP51A1, CYP8B1, CYS1, CYSTM1, CYTH1, CYTH2, CYTIP, DAD1, DAG1, DAP, DBNDD1, DCDC2, DCPS, DCTN2, DCXR, DDAH2, DDIT4, DDR1, DDX17, DDX21, DEF6, DEFB1, DGCR2, DGKA, DHCR24, DHRS7, DHX15, DIP2A, DLC1, DMKN, DNAH5, DNAJB1, DNAJC22, DNALI1, DNASE1L3, DOCK5, DPYS, DRC11, DRC4, DSC2, DSEL, DSG2, DSP, DST, DSTN, DTNA, DUSP1, DUSP16, DUSP2, DUSP3, DUSP5, DUSP6, DUSP8, DYNC1I2, DYNC2H1, DYNLL1, DYNLRB1, EBPL, ECHS1, ECPAS, EDF1, EDN2, EDNRB, EEF1A1, EEF2, EEIG1, EEPD1, EFHD2, EFNA1, EFNA5, EGFL7, EGFR, EGLN1, EGR1, EHF, EHHADH, EIF1, EIF1AX, EIF1B, EIF3A, EIF4A2, EIF4G2, EIF4H, ELF1, ELF3, ELK4, ELL2, ELOVL7, EMB, EMCN, EMP1, EMP2, ENAH, ENDOD1, ENG, ENO1, ENPP2, EOMES, EPAS1, EPB41L1, EPCAM, EPCIP, EPHA2, EPHB6, EPHX1, EPS8L1, EPS8L2, ERAP2, ERBB2, ERBB3, ERGIC3, ERICH5, ERN1, ERRFI1, ESAM, ESF1, ESRP1, ETS1, EVA1C, EVI2A, EVI2B, EVL, EXT1, EZR, F11R, F12, F2, F2R, F5, F8, F9, FABP1, FAIM, FAM107A, FAM107B, FAM110C, FAM133B, FAM171A1, FAM222B, FAM3B, FARP1, FAT1, FBLIM1, FBP1, FCER1G, FCGR2A, FCGR2B, FCGR3A, FCGRT, FCMR, FCN2, FCN3, FDFT1, FGA, FGB, FGD4, FGD6, FGFR1, FGFR2, FGFR3, FGFR4, FGG, FGGY, FGL1, FGL2, FGR, FILIP1, FILIP1L, FKBP1A, FKBP2, FKBP5, FLI1, FLNA, FLNB, FLRT3, FLT1, FLT4, FMO3, FN1, FNBP1, FNBP1L, FOS, FOSB, FOSL2, FOXA2, FOXN3, FOXO1, FOXO3, FOXP1, FRAS1, FSTL3, FTL, FXYD2, FXYD5, FYB1, FYN, FZD1, FZD5, GABRE, GABRP, GADD45G, GALNT18, GALNT4, GAPDH, GATA3, GATA6, GATM, GBP1, GBP4, GC, GCC2, GCNT4, GDF15, GFOD1, GGT6, GIMAP1, GIMAP2, GIMAP4, GIMAP6, GIMAP7, GIMAP8, GLIPR1, GLIS2, GLIS3, GLUL, GLYAT, GLYATL1, GMFG, GMNN, GMPR, GNAI2, GNG11, GNG12, GNG2, GNG5, GNLY, GOLGA2, GOLGA8A, GOLM1, GOT1, GPC1, GPR171, GPR183, GPR65, GPRC5B, GPRIN3, GPT2, GPX1, GPX3, GRAMD1B, GRB10, GRB7, GSE1, GSTA1, GSTA2, GSTP1, GTF2I, GTF3C6, GULP1, GZMA, GZMB, GZMH, GZMK, H1-0, H3-3A, H3-3B, H4C3, H6PD, HAAO, HABP2, HADHA, HADHB, HAMP, HAO1, HAO2, HBA2, HBB, HCLS1, HCST, HDAC7, HDGF, HECA, HERC1, HERPUD1, HES1, HHEX, HIGD1A, HINT1, HIP1R, HKDC1, HLA-A, HLA-B, HLA-C, HLA-DPA1, HLA-DPB1, HLA-DQA1, HLA-DQB1, HLA-DRA, HLA-DRB1, HLA-DRB5, HLA-E, HLA-F, HMGB2, HMGCS2, HMGN1, HMGN3, HMOX1, HNF1B, HNMT, HNRNPA1, HNRNPA2B1, HNRNPD, HNRNPDL, HOGA1, HOMER2, HOOK1, HOOK3, HP, HPD, HPGD, HPR, HPX, HRG, HSBP1, HSD11B1, HSD17B11, HSD17B13, HSD17B2, HSD17B6, HSP90AB1, HSPA1A, HSPA1B, HSPA6, HSPB1, HSPB8, HUNK, HYAL2, ID1, ID2, IER2, IER3, IFI16, IFI27, IFI44L, IFITM1, IFITM10, IFITM2, IFNGR1, IFNGR2, IFT22, IFT57, IFT74, IGF2, IGF2BP2, IGFBP1, IGFBP2, IGFBP4, IGFBP7, IKZF1, IKZF3, IL10RA, IL16, IL18, IL1B, IL1RN, IL2RB, IL2RG, IL33, IL33R, IL7R, ILK, INHBB, INPP5D, INSIG1, INSR, IPCEF1, IRAK3, IRF1, IRF2BP2, IRF6, IRS2, ISG20, ISYNA1, ITGA2, ITGA3, ITGAL, ITGAV, ITGB1, ITGB2, ITGB5, ITGB8, ITIH1, ITIH2, ITIH3, ITK, ITM2A, ITPKB, ITPKC, ITPRIP, ITSN1, JAG1, JAK1, JAML, JCHAIN, JMJD1C, JUN, JUNB, JUND, JUP, KANK2, KCNAB2, KCNJ15, KCNJ16, KCTD12, KCTD3, KDELR1, KDM5B, KDR, KDSR, KHDRBS1, KIAA0232, KIAA0319L, KIAA1217, KIF12, KIF3B, KIF5B, KIFAP3, KIFC3, KLF10, KLF2, KLF4, KLF5, KLF6, KLRB1, KLRD1, KLRF1, KLRG1, KLRK1, KNG1, KNOP1, KPNB1, KRT18, KRT19, KRT7, KRT8, KRT80, KTN1, LAD1, LAMA5, LAMB1, LAMB2, LAMB3, LAMC1, LAMC2, LAMP2, LAPTM4A, LAPTM5, LARP1, LCK, LCP1, LCP2, LDB2, LDHA, LDOC1, LEAP2, LECT2, LEFTY1, LEPR, LEPROT, LGALS3, LGALS3BP, LGALS4, LGALSL, LIF, LIFR, LLGL2, LMBRD1, LMNA, LMO4, LMO7, LPAR6, LPGAT1, LPIN1, LPIN2, LRG1, LRIG3, LRP10, LRPAP1, LRRFIP1, LSP1, LST1, LTB, LTBP3, LTBR, LUC7L3, LURAP1L, LYRM7, LYVE1, MACC1, MAF, MAFB, MAFF, MAGED2, MAGI1, MAL2, MAN1A1, MAN1C1, MAOA, MAOB, MAP2, MAP3K1, MAP3K13, MAP3K8, MAP4, MAP4K3, MAP9, MARCKS, MARVELD2, MARVELD3, MAT1A, MAVS, MBNL1, MCAM, MCL1, MDH1, MDK, MEAF6, MEF2C, MET, MGLL, MGP, MGST1, MGST3, MIDN, MIGA1, MIS18BP1, MKKS, MLH3, MLPH, MMP14, MMP15, MMP7, MMRN2, MOB3B, MORF4L2, MPC2, MPRIP, MPST, MRC1, MRFAP1, MRO, MRPL43, MS4A6A, MS4A7, MSI2, MSN, MT1E, MT1G, MT1X, MT2A, MTCL1, MTTP, MTUS1, MUC6, MVP, MYADM, MYBL1, MYCBP2, MYCT1, MYH9, MYL12A, MYL12B, MYL6, MYLK, MYO10, MYO1B, MYO1C, MYO1F, MYO5C, MYO6, MYRF, NAV2, NBEA, NBEAL1, NCEH1, NCK2, NCKAP1, NCKAP1L, NCOA7, NCOR2, NDFIP2, NDRG1, NDRG2, NDUFA1, NDUFB10, NDUFB4, NDUFB7, NDUFB9, NDUFC1, NDUFS5, NDUFV1, NEBL, NECTIN2, NEDD4L, NEDD9, NENF, NEO1, NF1, NFATC2, NFE2L1, NFIA, NFIB, NFIC, NFIX, NFKB2, NFKBIE, NHERF1, NHSL3, NIBAN1, NIBAN2, NID1, NIN, NKG7, NMT2, NNMT, NOTCH2, NOTCH4, NPEPPS, NPM1, NR2F1, NR2F2, NR4A2, NRBP2, NRP2, NUAK2, NUCKS1, OAT, OBSL1, OCLN, ODC1, ODF2L, OIT3, ONECUT1, ONECUT2, ORM1, ORM2, OSBPL1A, P2RX5, P2RY1, PABPC1, PABPC3, PAFAH1B2, PAG1, PAH, PAIP1, PAK3, PALLD, PALM2AKAP2, PALM3, PAPLN, PAPSS1, PAQR5, PARD3, PARD3B, PARD6B, PARP8, PATJ, PAWR, PBLD, PBX1, PCK1, PCLO, PCNX4, PCYOX1, PDCD4, PDE2A, PDE4B, PDE7A, PDE9A, PDGFC, PDGFD, PDK4, PDLIM1, PDZK1IP1, PECAM1, PELI1, PER2, PERP, PFN1, PGAP4, PGK1, PHGDH, PHLDA2, PHLDB2, PHPT1, PHYH, PI4KA, PIAS1, PIGR, PIK3AP1, PIK3IP1, PIK3R1, PIM3, PIP4K2A, PIPOX, PITPNC1, PKD2, PKHD1, PKP4, PLA2G2A, PLAAT4, PLAC8, PLEC, PLEK, PLEKHA5, PLEKHA6, PLEKHB1, PLEKHO1, PLG, PLIN2, PLK2, PLLP, PLP2, PLPP2, PLPP3, PLSCR1, PLTP, PLXNB1, PLXNB2, PLXND1, PMEPA1, PNKD, PNN, PNPLA2, PNRC1, POGK, POLR2J3, PON1, PON2, PON3, POU2F2, PPA1, PPARGC1A, PPDPF, PPFIBP1, PPL, PPP1CB, PPP1R13L, PPP1R15A, PPP1R16A, PPP1R18, PPP1R9A, PPP2CB, PPP2R5C, PRAG1, PRCP, PRDM1, PRDX2, PRDX5, PREX1, PRF1, PRG4, PRKAA2, PRKACB, PRKCB, PRKCH, PRKX, PROM1, PROSER2, PROX1, PRR15L, PRRG4, PRSS22, PSAT1, PTAR1, PTGER4, PTK2B, PTMS, PTP4A2, PTPN1, PTPN13, PTPN14, PTPN22, PTPRB, PTPRC, PTPRCAP, PTPRD, PTPRE, PTPRF, PTPRK, PTTG1IP, PUM1, PURA, PWWP3B, PXDC1, PYHIN1, RAB11A, RAB11FIP1, RAB11FIP5, RAB17, RAB25, RAB27A, RAB31, RAB32, RAB3IP, RAB4A, RAC1, RAC2, RACK1, RAD50, RAI1, RAN, RAP1A, RAP1GAP, RASA2, RASAL3, RASSF4, RASSF5, RASSF7, RASSF8, RASSF9, RBM25, RBM47, RBMS1, RBMS3, RBP1, RBP4, RBPMS, RCAN1, RCL1, RCSD1, RDH11, RDH13, REEP5, RELN, RESF1, RFLNB, RGCC, RGN, RGS1, RGS2, RGS3, RHBDF1, RHOB, RHOBTB3, RHOH, RHOU, RHPN2, RIC8B, RIDA, RIPOR2, RNASE1, RNASET2, RND3, RNF103, RNF125, RNF128, RNF19A, RNF5, ROCK2, RORA, RPGR, RPL10, RPL10A, RPL13, RPL13A, RPL15, RPL21, RPL23A, RPL27, RPL27A, RPL28, RPL3, RPL30, RPL32, RPL34, RPL37, RPL38, RPL39, RPL5, RPL8, RPLP0, RPLP1, RPLP2, RPS11, RPS12, RPS14, RPS15A, RPS2, RPS20, RPS25, RPS26, RPS27, RPS27A, RPS27L, RPS28, RPS29, RPS3, RRAGA, RRAS2, RSPH3, RTL8C, RTN4, RUNX3, S100A10, S100A11, S100A13, S100A14, S100A4, S100A6, SAA1, SAA2, SAA4, SACK1F, SAMD9L, SAMHD1, SARAF, SASH1, SASH3, SAT1, SAT2, SATB1, SBDS, SCARB2, SCD, SCD5, SCGN, SCML4, SCNN1A, SCP2, SCRN1, SDC1, SDC4, SDCBP, SDS, SEC14L1, SEC31A, SEL1L3, SELENBP1, SELPLG, SEMA3B, SEMA3E, SEMA4D, SEMA5A, SEMA6D, SEPTIN6, SEPTIN9, SERINC2, SERPINA1, SERPINA4, SERPINA5, SERPINA6, SERPINB9, SERPINC1, SERPIND1, SERPINE1, SERPINF1, SERPINF2, SERPING1, SET, SEZ6L2, SFRP5, SGCB, SGK1, SGMS2, SH2D1A, SH2D2A, SH2D3C, SH3BGRL3, SH3BP4, SH3KBP1, SH3RF1, SH3YL1, SHANK2, SHANK3, SHB, SHROOM3, SHTN1, SKAP1, SKAP2, SKP1, SLA, SLAMF6, SLAMF7, SLC10A1, SLC12A2, SLC12A7, SLC16A7, SLC17A4, SLC22A1, SLC25A23, SLC25A3, SLC25A4, SLC27A2, SLC27A5, SLC2A3, SLC35B2, SLC37A4, SLC38A2, SLC38A4, SLC39A1, SLC43A3, SLC44A3, SLC48A1, SLC4A4, SLC5A1, SLC6A19, SLCO2B1, SLCO3A1, SLFN5, SLPI, SMAD5, SMAP2, SMARCA4, SMC5, SMCHD1, SMIM14, SMYD2, SNAP25, SNRK, SNRPN, SNTB2, SOCS2, SOCS3, SOD1, SOD3, SORBS2, SORD, SORT1, SOX4, SOX6, SOX9, SPAG16, SPARC, SPARCL1, SPATS2L, SPEN, SPIN1, SPINT1, SPINT2, SPN, SPNS2, SPOCK2, SPP1, SPP2, SPSB1, SPTAN1, SPTBN1, SPTSSA, SQSTM1, SREBF2, SRF, SRGN, SRP14, SRP9, SRSF3, SRSF7, SSBP3, ST3GAL1, STAB1, STAB2, STAT1, STAT4, STK10, STK17A, STK17B, STK4, STXBP3, SUB1, SUCLG1, SULT2A1, SYNE1, SYNE2, SYNJ2, SYNJ2BP, SYNPO, SYPL1, SYTL3, TACC1, TACSTD2, TAGAP, TAT, TAX1BP3, TBC1D8, TCAF1, TCEAL4, TCEAL9, TCF4, TCF7L2, TCIM, TCTN1, TDO2, TEAD1, TENT5A, TENT5C, TES, TESC, TF, TFG, TGFBR3, TGM2, TGOLN2, THBD, THBS1, THEMIS2, THSD4, TICAM1, TIE1, TIMP1, TIMP3, TJP1, TJP2, TLCD4, TLE1, TLR2, TM4SF1, TM4SF4, TM7SF3, TM9SF2, TM9SF3, TMBIM1, TMC4, TMC8, TMCC3, TMED10, TMEM139, TMEM14C, TMEM156, TMEM176A, TMEM176B, TMEM205, TMEM245, TMEM43, TMEM47, TMEM59, TMEM97, TMEM98, TMPRSS2, TMSB4X, TNFAIP1, TNFAIP2, TNFAIP3, TNFRSF12A, TNFRSF1B, TNFRSF21, TNIP1, TNS1, TNS3, TOB1, TOB2, TOMM20, TOR1AIP2, TOX3, TP53BP2, TP53INP1, TPGS2, TPI1, TPM1, TPM4, TPPP, TPPP3, TPT1, TRAPPC4, TRAT1, TRIM2, TRIM22, TRIM26, TRIM47, TRIM56, TRIP10, TRIP11, TRIP6, TRNP1, TRPV6, TSC22D3, TSHZ2, TSPAN6, TSPAN8, TSPO, TSPYL2, TST, TSTD1, TTN, TTR, TUBA1A, TUBB, TUBB2A, TUBB4B, TUBB6, TUFM, TUSC3, TXN, TXNIP, TYROBP, UBA1, UBA52, UBC, UBE2E3, UCP2, UGCG, UGP2, UGT2B10, UGT2B15, UGT2B4, UGT2B7, UNC13D, UPB1, UPP1, UQCRB, UQCRC1, UQCRFS1, UQCRH, UQCRQ, USH1C, USP13, USP22, UTRN, VCAN, VCL, VDAC1, VDAC2, VEGFA, VEPH1, VEZF1, VEZT, VMP1, VPS35, VPS41, VSIG2, VSIG4, VTCN1, VTN, VWF, WARS1, WAS, WDR6, WDR83OS, WDR91, WEE1, WFDC2, WIPF1, WLS, WNK1, WNK2, WSB1, WWC1, WWC2, WWTR1, XCL1, YAP1, YBX3, YWHAE, YWHAQ, ZBED11, ZBED3, ZBTB16, ZBTB20, ZBTB7A, ZC2HC1A, ZC3H12A, ZC3HAV1, ZEB1, ZEB2, ZFAND5, ZFHX3, ZFHX4, ZFP36L1, ZFP36L2, ZKSCAN1, ZMIZ1, ZNF331, ZNF395, ZNF618, ZNF664, ZNF704, ZSCAN18, ZSWIM6, ZYX
Column: EMS83302-supplement-Suppl_Data_Table_1.xls-Cluster_7-GeneSymbol
Caption: (MaVECs), hepatic stellate cells and myofibroblasts, Kupffer cells, and immune cells (Fig. 1b-d and **Supplementary Data Table 1**)

Genes (302): ACSL1, ACSM2A, ACTB, ACTG1, ACTN4, ADAMTS4, ADH1A, ADH1B, ADH4, ADM, AGT, AGXT, AHNAK, AHSG, AKAP12, AKAP13, ALB, ALDH1A1, ALDH2, ALDH6A1, ALDOB, AMBP, ANG, ANGPTL3, ANXA1, ANXA4, APOA1, APOA2, APOB, APOC1, APOC3, APOE, APOH, APP, ARHGDIB, ARL4C, ASGR2, ASS1, AZGP1, BAAT, BTG1, C1R, C1S, C3, C6, C9, CALM1, CAT, CAVIN2, CCL4, CCL5, CD14, CD27, CD4, CD69, CD79A, CD81, CEBPB, CEBPD, CELF2, CES1, CFB, CFH, CFHR1, CFL1, CLDN1, CLU, CPS1, CREB3L2, CST3, CTSB, CTSD, CTSL, CXCL1, CYB5A, CYP2A13, CYP2B6, CYP2C8, CYP2C9, CYP2E1, CYP3A4, CYP3A5, DCXR, DDX5, DERL3, DNASE1L3, DUSP1, DUSP6, EEF1A1, EGR1, EPAS1, ERLEC1, ERRFI1, ETS1, ETS2, F2, FABP1, FCN3, FCRL5, FGA, FGB, FGG, FGL1, FKBP11, FKBP2, FKBP5, FLT1, FN1, FOS, FTL, FYB1, FYN, GATM, GC, GLUL, GNAI2, GSTA1, GSTA2, H1-10, H3-3A, H3-3B, HAMP, HBB, HERPUD1, HES1, HLA-A, HLA-DPA1, HLA-DPB1, HLA-DRA, HLA-DRB1, HLA-E, HMGB1, HMGCS2, HNRNPK, HP, HPX, HRG, HSP90AA1, HSP90AB1, HSP90B1, ID2, IFITM1, IFITM2, IFITM3, IGF2, IGFBP1, IGFBP4, IGFBP7, IKZF3, IL32, IL7R, IQGAP2, ISG20, ITGB1, ITIH2, ITM2C, JAK1, JCHAIN, JMJD1C, JUN, JUNB, JUND, KLF6, KLF9, KLRB1, KLRD1, KNG1, KRT8, LCP1, LITAF, LRRFIP1, LY9, MACF1, MAT1A, MCL1, MEI1, MGST1, MT1E, MT1G, MT2A, MYDGF, MYH9, MYL12A, MYL12B, MYL6, MZB1, NAMPT, NEDD9, NFIC, NFKBIA, NKG7, NUCB2, NUCKS1, OIT3, ORM1, PABPC1, PABPC3, PAH, PCK1, PDK4, PDLIM1, PEBP1, PFN1, PIK3R1, PLG, PLIN2, PLPP3, PNRC1, POU2AF1, PRDX4, PRRC2C, PTK2B, PTMA, PTP4A1, PTPRC, RAB27A, RAB30, RBM25, RBMS1, RBP4, RHOB, RIDA, RPL13A, RPL22, RPL26, RPL31, RPL32, RPL34, RPL37, RPL38, RPL39, RPS13, RPS2, RPS24, RPS25, RPS26, RPS27, RPS27A, RPS3A, RPS6, RTN4, RUNX3, SAA1, SCAF11, SDC1, SDS, SEC11C, SEL1L3, SERPINA1, SERPINA3, SERPINC1, SERPINF1, SERPINF2, SERPING1, SGK1, SLAMF7, SLC38A2, SMIM14, SOCS3, SOD1, SOD2, SON, SPAG4, SPARC, SPCS2, SPCS3, SRGN, SRSF11, SSR4, STAB1, STOM, SULT2A1, TACC1, TAT, TCIM, TDO2, TENT5C, TF, TFPI, TIMP1, TIMP3, TLN1, TM4SF4, TMEM176A, TMEM176B, TMEM258, TMSB10, TMSB4X, TNFAIP3, TTR, TYROBP, UGT2B7, VTN, WSB1, XBP1, YWHAB, ZC3H13, ZFAND5, ZFP36, ZFP36L1, ZFP36L2, ZKSCAN1
Column: EMS83302-supplement-Suppl_Data_Table_1.xls-Cluster_8-GeneSymbol
Caption: (MaVECs), hepatic stellate cells and myofibroblasts, Kupffer cells, and immune cells (Fig. 1b-d and **Supplementary Data Table 1**)

Genes (1364): A1BG, A1CF, A2M, AADAC, ABAT, ABCA1, ABCG2, ABHD2, ABI2, ABI3BP, ABLIM1, ACAA2, ACADSB, ACADVL, ACKR1, ACKR3, ACP5, ACSL1, ACSM2A, ACSM5, ACTB, ACTN1, ACTN4, ACVRL1, ADAM15, ADAMTS1, ADAMTS4, ADAMTS9, ADCY4, ADD1, ADD3, ADGRE5, ADGRF5, ADGRG1, ADGRL2, ADGRL4, ADH1A, ADH1B, ADH4, ADH6, ADI1, AFAP1L1, AFDN, AFF1, AFM, AGT, AGXT, AHNAK, AHSG, AIDA, AIF1, AIF1L, AKAP12, AKNA, AKR1C1, AKR1C2, AKR1C4, AKR1D1, AKT3, ALAS1, ALB, ALCAM, ALDH1A1, ALDH1L1, ALDH2, ALDH8A1, ALDOB, ALOX5AP, ALPL, AMBP, AMOTL2, ANG, ANGPTL3, ANKS1A, ANXA1, ANXA2, ANXA4, ANXA5, AOX1, APBB1IP, APBB2, APCS, APLNR, APLP2, APOA1, APOA2, APOA5, APOB, APOC1, APOC3, APOC4, APOE, APOF, APOH, APOL1, APOL3, APOLD1, APOM, APP, AQP1, AQP9, ARAP3, AREG, ARF1, ARG1, ARGLU1, ARHGAP23, ARHGAP29, ARHGAP30, ARHGAP31, ARHGAP4, ARHGDIB, ARHGEF10, ARHGEF12, ARHGEF15, ARL15, ARL4A, ARL4C, ARRB2, ASAP1, ASGR1, ASGR2, ASS1, ATF5, ATM, ATN1, ATP13A3, ATP1A1, ATP1B1, ATP2B1, ATP2B4, ATP5F1E, ATP5MC3, ATP5MG, ATP8B1, ATXN3, AVPI1, AZGP1, BAAT, BAIAP2, BAZ2B, BCAM, BCHE, BCL11B, BCL2, BCL6B, BDKRB2, BEX3, BHLHE40, BHMT, BHMT2, BIN2, BIRC3, BKGD, BMPER, BMPR2, BMX, BNIP3, BNIP3L, BST2, BTG1, BTNL9, C11orf96, C1QA, C1QB, C1QC, C1QTNF1, C1R, C1S, C1orf162, C2, C2CD2, C3, C4BPA, C4BPB, C5, C5AR1, C6, C7, C8A, C8B, C9, CALCRL, CALM1, CALM2, CAMK2N1, CAMSAP2, CAPNS1, CAPZA2, CASKIN2, CAT, CAV1, CAV2, CAVIN1, CAVIN2, CBR1, CCDC142, CCDC50, CCL14, CCL3L3, CCL4, CCL4L2, CCL5, CCM2L, CCN1, CCN2, CCNL2, CD109, CD14, CD151, CD163, CD2, CD24, CD247, CD300LG, CD320, CD34, CD36, CD37, CD3D, CD3E, CD44, CD48, CD52, CD53, CD59, CD69, CD7, CD81, CD84, CD8A, CD9, CD93, CD96, CDC37, CDC42, CDC42BPA, CDC42BPB, CDC42EP3, CDC42EP4, CDC50A, CDH5, CDKN1A, CDO1, CEBPB, CELF2, CERT1, CES1, CES2, CFAP20, CFB, CFH, CFHR1, CFHR3, CFLAR, CHCHD10, CHD9, CHMP3, CHP1, CHRM3, CHSY1, CLDN1, CLDN11, CLDN5, CLEC14A, CLEC2D, CLEC3B, CLEC4G, CLEC4M, CLIC4, CLU, CMBL, CMC1, CMIP, CNKSR3, CNN3, CNTNAP3B, COA7, COL15A1, COL4A1, COL4A2, COL6A1, COL6A2, COL8A1, CORO1A, COX4I1, COX7B, COX7C, COXFA4, CP, CPB2, CPE, CPM, CPN2, CPNE2, CPNE8, CPS1, CRACDL, CREB5, CRHBP, CRIM1, CRIP2, CRK, CRP, CRTAP, CSF1R, CSRNP1, CSRP1, CST3, CST7, CTBP2, CTNNA1, CTNNB1, CTNND1, CTSB, CTSC, CTSD, CTSL, CTSS, CTSW, CTTNBP2NL, CX3CL1, CXCL12, CXCR4, CXCR6, CYB5A, CYB5R3, CYBB, CYBRD1, CYFIP1, CYFIP2, CYP1A2, CYP2A13, CYP2B6, CYP2C19, CYP2C8, CYP2C9, CYP2E1, CYP3A4, CYP3A5, CYP4A11, CYP4F3, CYP8B1, CYRIB, CYTIP, CYYR1, DAAM1, DAB2, DBI, DCXR, DDIT4, DDR2, DDX21, DDX3X, DDX5, DECR1, DEFB1, DENND2D, DEPP1, DGKE, DGKH, DHCR24, DHRS3, DHTKD1, DIPK2B, DLC1, DLL1, DNAJA1, DNAJB1, DNASE1L3, DOC2B, DOCK4, DOCK9, DPYS, DPYSL2, DPYSL3, DSP, DSTN, DTX3, DUSP1, DUSP2, DUSP5, DUSP6, DYNC1H1, DYNC1I2, DYNC2I1, DYNLL1, DYSF, EBF1, ECE1, ECH1, ECHDC2, ECHS1, ECSCR, EDN1, EDNRB, EEF1B2, EEF2K, EFNB1, EFNB2, EGFL7, EGR1, EHD2, EHHADH, EID1, EIF2AK2, EIF4G2, EIF4G3, EIF4H, ELK3, ELL2, EMB, EMC10, EMCN, EML1, EMP1, EMP2, ENAH, ENG, ENO1, ENTPD1, EOMES, EPAS1, EPB41L2, EPHA4, EPHB4, EPHX1, ERG, ERN1, ERRFI1, ESAM, ESYT2, ETFA, ETFB, ETS2, EVA1C, EVI2A, EVI2B, EVL, EXOC3L2, EXOC6, EZR, F12, F2, F2R, F2RL3, F5, F8, F9, FABP1, FABP4, FAM107A, FAM107B, FAT4, FAXC, FBLN2, FBN1, FBP1, FCER1G, FCGR3A, FCGRT, FCMR, FCN2, FCN3, FERMT2, FEZ2, FGA, FGB, FGD5, FGFR1, FGFR2, FGG, FGL1, FILIP1, FILIP1L, FKBP1A, FKBP9, FLNB, FLOT1, FLRT2, FLT1, FLT4, FMO3, FMO5, FNBP1L, FNDC3B, FNIP2, FOS, FOSB, FOSL2, FOXC1, FOXO3, FOXP1, FRMD4A, FRMD4B, FSCN1, FTCD, FTL, FXYD6, FYB1, FYN, FZD4, G6PC1, GADD45B, GADD45G, GALNT15, GAMT, GARRE1, GAS2L1, GAS6, GASK1B, GATA2, GATA4, GATM, GBP4, GC, GEMIN6, GGH, GIMAP1, GIMAP4, GIMAP6, GIMAP8, GINM1, GJA1, GJA4, GLYAT, GLYATL1, GMEB1, GNA11, GNAI2, GNAQ, GNAS, GNB1, GNB4, GNG11, GNLY, GOLGB1, GOT1, GPM6A, GPR171, GPR183, GPT2, GPX1, GPX3, GRB10, GRHPR, GRN, GSN, GSTA1, GSTA2, GZMA, GZMB, GZMH, GZMK, H3-3B, HAAO, HABP2, HAMP, HAO1, HAO2, HBA2, HBB, HCLS1, HCST, HDAC7, HECW2, HEG1, HES1, HGD, HIF1A, HIF3A, HINT1, HIP1, HIPK2, HLA-A, HLA-B, HLA-DPA1, HLA-DPB1, HLA-DQA1, HLA-DRA, HLA-DRB1, HLA-DRB5, HLA-E, HMBOX1, HMGCS2, HMOX1, HNMT, HOOK3, HP, HPCAL1, HPD, HPGD, HPN, HPR, HPX, HRG, HS3ST1, HSD11B1, HSD17B12, HSD17B13, HSD17B6, HSP90AA1, HSP90AB1, HSPA1A, HSPA1B, HSPA6, HSPB1, HSPD1, HSPE1, HSPH1, HTRA1, HYAL1, HYAL2, ID1, ID2, ID3, IDH1, IER2, IFI27, IFI44, IFI44L, IFI6, IFITM1, IFITM2, IFITM3, IGF2, IGFBP1, IGFBP3, IGFBP4, IGFBP7, IKZF1, IKZF3, IL1R1, IL1RAP, IL2RB, IL2RG, IL32, IL33, IL4R, IL6R, IL6ST, IL7R, INHBB, INMT, INPP1, INSIG1, INSR, IPCEF1, IQGAP2, IRAK3, IRF2BP2, IRS2, ISG20, ITGA5, ITGA6, ITGA9, ITGAL, ITGB1, ITGB2, ITIH1, ITIH2, ITIH3, ITM2A, ITM2B, ITPKC, ITPRIP, JAG1, JAM2, JAM3, JAML, JCAD, JCHAIN, JDP2, JMJD1C, JUN, JUNB, JUND, JUP, KBTBD2, KCNN3, KCTD12, KDR, KIAA1217, KIAA1671, KIF1C, KLC1, KLF2, KLF4, KLF7, KLF9, KLRB1, KLRD1, KLRK1, KNG1, KRAS, KRT18, KRT7, KRT8, KTN1, L1TD1, LAMA4, LAMA5, LAMB1, LAMB2, LAMC1, LAPTM4A, LAPTM5, LATS2, LCK, LCP1, LCP2, LDB2, LEAP2, LECT2, LEPROT, LGALS4, LGALS9, LHFPL6, LIFR, LIMA1, LIMCH1, LIMS2, LMCD1, LMNA, LMO2, LONP2, LPIN1, LPIN2, LPP, LRG1, LRP5, LRRC32, LRRC70, LRRC8A, LSP1, LTB, LTBP4, LUZP1, LYRM7, LYVE1, MACF1, MAFB, MAFF, MAGED2, MAOB, MAP1B, MAP2, MAP2K1, MAP3K6, MAP4, MAP4K4, MAPK3, MARCKS, MARCKSL1, MAST4, MAT1A, MBNL3, MBP, MCAM, MCC, MCF2L, MCL1, MDK, MECOM, MEF2C, MEIS2, MGAT1, MGLL, MGP, MGST1, MID1, MIDN, MKNK2, MLXIPL, MMRN1, MMRN2, MORF4L1, MPC1, MPC2, MPDZ, MRFAP1, MS4A6A, MS4A7, MSRB3, MST1, MT1E, MT1F, MT1G, MT1X, MT2A, MTHFD1, MTHFS, MTTP, MTUS1, MUC6, MXD4, MXRA7, MYADM, MYC, MYCT1, MYH10, MYH9, MYL12A, MYL6, MYO1B, MYO1C, MYO1F, MYO6, NADK2, NAMPT, NAV1, NCKAP1, NCKAP1L, NCKIPSD, NCOA3, NCOA7, NCOR2, NDRG1, NEDD9, NES, NFATC1, NFATC2, NFE2L1, NFE2L2, NFIA, NFIB, NFKBIZ, NHERF1, NHERF2, NHSL2, NIBAN2, NIPSNAP1, NKG7, NKTR, NNMT, NOS3, NOSTRIN, NOTCH1, NOTCH4, NOVA2, NPDC1, NPR1, NPTN, NPY1R, NR2F1, NR2F2, NRN1, NRP1, NRP2, NSRP1, NTS, NUAK1, NUDT3, NXPE3, OAZ1, ODF2L, OIT3, ORM1, ORM2, ORMDL3, OSMR, PABPC1, PABPC3, PAG1, PAH, PALM, PALM2AKAP2, PALMD, PAM, PARP14, PARP8, PARVB, PBLD, PBX1, PCBD1, PCDH11Y, PCDH12, PCDH17, PCGF2, PCGF3, PCK1, PCMTD1, PDE2A, PDE7A, PDE7B, PDGFB, PDLIM1, PDLIM5, PEA15, PEAK1, PEAR1, PEBP1, PECAM1, PELI1, PER1, PERP, PFKFB3, PFN1, PGM5, PGRMC1, PHLDA1, PHYH, PICALM, PIK3AP1, PIK3C2A, PIK3IP1, PIK3R1, PIK3R3, PIP4K2A, PIPOX, PKD2, PKP4, PLA2G2A, PLAAT4, PLAT, PLCB1, PLEC, PLEK, PLEKHG1, PLG, PLIN2, PLPP1, PLPP3, PLS3, PLSCR4, PLVAP, PLXNA2, PLXND1, PML, PMP22, PNP, PNPLA2, PNRC1, PON1, PON3, POSTN, POU2F2, PPARGC1A, PPFIBP1, PPP1R14A, PPP1R15A, PPP2R5C, PRCP, PRDM1, PRDX6, PREX2, PRF1, PRG4, PRKAR1A, PRKAR2A, PRKCB, PROC, PROX1, PRSS23, PSAT1, PTGDS, PTGER4, PTGIS, PTGR1, PTGS1, PTK2, PTK2B, PTMA, PTP4A1, PTP4A2, PTPN12, PTPN14, PTPRB, PTPRC, PTPRCAP, PTPRG, PTPRM, PTTG1IP, PURA, PURB, PXDC1, PXN, PYHIN1, QKI, RAB11A, RAB13, RABGAP1, RAC1, RAC2, RAI14, RAMP2, RAMP3, RAPGEF1, RAPGEF2, RAPGEF3, RAPGEF5, RARRES2, RASA2, RASAL2, RASGRP3, RASIP1, RASSF5, RBFOX2, RBM39, RBMS2, RBMS3, RBP4, RBP7, RBPMS, RCL1, RDX, REEP3, RESF1, RETREG1, RFK, RFLNB, RFX2, RGCC, RGL2, RGN, RGS1, RGS2, RHOA, RHOBTB3, RHOC, RHOH, RHOJ, RIDA, RIN2, RIPOR1, RNASE1, RNASET2, RNF115, RNF125, RNF41, RO60, ROBO4, RORA, RPGR, RPL10A, RPL12, RPL13, RPL14, RPL17, RPL18A, RPL19, RPL21, RPL23A, RPL27A, RPL28, RPL30, RPL35, RPL37, RPL39, RPL4, RPL41, RPL6, RPLP0, RPLP1, RPLP2, RPS12, RPS14, RPS15A, RPS19, RPS2, RPS25, RPS27, RPS27A, RPS29, RPS3, RPS3A, RPS6KA2, RPSA, RRAS, RUNX1T1, RUNX3, S100A10, S100A11, S100A16, S100A4, S1PR1, SAA1, SAA2, SAA4, SARAF, SASH1, SAT1, SAV1, SCARF1, SCD, SCML4, SCP2, SDC1, SDC2, SDC4, SDCBP, SDS, SEC14L1, SEC62, SELENBP1, SELENON, SELENOW, SELP, SEMA3F, SEMA4D, SEMA6A, SERINC1, SERINC3, SERPINA1, SERPINA3, SERPINA5, SERPINA6, SERPINB6, SERPINC1, SERPIND1, SERPINE1, SERPINF1, SERPINF2, SERPING1, SERPINH1, SERTAD1, SESN1, SFPQ, SFRP5, SGK1, SH2D2A, SH2D3C, SH3BGRL2, SH3BGRL3, SH3BP4, SH3GLB1, SH3KBP1, SHANK3, SHE, SHMT1, SHROOM4, SIN3B, SKI, SKIL, SLA, SLAMF6, SLAMF7, SLC10A1, SLC14A2, SLC17A4, SLC22A1, SLC25A37, SLC25A5, SLC27A5, SLC2A2, SLC2A3, SLC38A1, SLC38A2, SLC38A4, SLC43A2, SLC44A2, SLC60A2, SLCO2A1, SLCO3A1, SLK, SMAD6, SMAD7, SMAP2, SMIM14, SMTN, SNAI1, SNRK, SNTB2, SNX3, SOCS2, SOCS3, SOD1, SOD2, SON, SORBS3, SORD, SORL1, SOX17, SOX18, SOX7, SPARC, SPARCL1, SPATS2, SPN, SPNS2, SPOCK2, SPRY1, SPRY4, SPTAN1, SPTBN1, SRGN, SRP14, SRPX, ST6GALNAC3, STARD8, STAT3, STAT4, STC1, STC2, STK17A, STK17B, STK4, STOM, STOX2, STXBP1, SUCLG2, SULF2, SULT2A1, SWAP70, SYNE1, SYNE2, SYNPO, SYPL1, SYTL3, TACC1, TAGAP, TAGLN2, TAL1, TAMALIN, TAOK2, TAT, TC2N, TCEAL9, TCF4, TCF7L1, TCIM, TCN2, TDO2, TEK, TENT5A, TF, TFF3, TFPI, TFPI2, TGFBI, TGFBR2, TGFBR3, TGM2, THBD, THBS1, THSD7A, TIE1, TIMP1, TIMP2, TIMP3, TINAGL1, TIPE1, TJP1, TLCD2, TLCD4, TLE1, TLR4, TM4SF1, TM4SF18, TM4SF4, TMBIM6, TMC8, TMCC3, TMEM109, TMEM150C, TMEM176A, TMEM176B, TMEM184B, TMEM204, TMEM233, TMEM245, TMEM255B, TMEM44, TMEM47, TMEM88, TMOD3, TMSB10, TMT1A, TMTC1, TNFAIP1, TNFAIP3, TNFAIP8, TNFRSF10B, TNFRSF10D, TNFRSF1A, TNFRSF1B, TNFSF10, TNS1, TNS2, TOB1, TP53I11, TP53INP1, TPM4, TRA2B, TRIM2, TRIM47, TRIM56, TRIOBP, TRIP10, TRIP11, TSC22D1, TSPAN14, TSPAN18, TSPAN7, TSPAN9, TST, TSTD1, TTC28, TTR, TUBA1A, TUBB, TUBB4B, TUBB6, TUG1, TXNIP, TYROBP, UACA, UBA52, UBB, UBC, UCP2, UGP2, UGT2B10, UGT2B15, UGT2B4, UGT2B7, UPB1, UQCRB, UQCRQ, UTRN, VAMP3, VAMP5, VAMP8, VAT1, VCAN, VCP, VEGFA, VIM, VNN1, VTN, VWA1, VWF, WARS1, WAS, WASF2, WIPF1, WNK1, WSB1, WWC3, WWTR1, XBP1, XIAP, YBX3, YWHAB, YWHAE, YWHAH, ZBTB16, ZBTB46, ZBTB8A, ZC3H13, ZCCHC24, ZEB1, ZFHX3, ZFP36, ZFP36L1, ZFP36L2, ZHX3, ZMIZ1, ZNF366, ZNF462, ZNF704, ZNF90, ZNFX1, ZSCAN18
Column: EMS83302-supplement-Suppl_Data_Table_1.xls-Cluster_10-GeneSymbol
Caption: (MaVECs), hepatic stellate cells and myofibroblasts, Kupffer cells, and immune cells (Fig. 1b-d and **Supplementary Data Table 1**)

Paper: PMC6687507 (part 5 of 10)
